Paper: PMC5430879
Source: Rummagene, which extracts columns of genes from supplementary tables. Genes are given as human symbols even where the study used another organism, and not in the table's order.

Column: 41598_2017_Article_1355.nxml--Gene_symbol
Caption: Bovine mRNA sequences available on the NCBI (National Center for Biotechnology Information) database (Table **3**)  Primers for hepatocyte specific RNA markersALBTATGSPHNF-4αCYP1A1GAPDHAATAFPCPSCK8CK18PCNARPLPO*
Genes (9): ALB AFP TAT GNAS SERPINA1 CYP1A1 GAPDH KRT8 PCNA
